Paper: PMC10218022
Source: Rummagene, which extracts columns of genes from supplementary tables. Genes are given as human symbols even where the study used another organism, and not in the table's order.

Column: genes-14-00973.nxml--Gene_Name
Caption: proteins in the bucks compared to the rams are provided in Table 1 and **Table 2**  The top 20 proteins that were more abundant in rams compared to bucksSLCO6A1DDHD1TSTA3EQTNCD164LY6KCKAP2LUBE2J1CRPART3MFGE8PSMD3SLC16A1LOC101120482NUP210LLOC101111942SMIM5PRSS55
Genes (16): ART3, CD164, CKAP2L, CRP, DDHD1, EQTN, GFUS, LY6K, MFGE8, NUP210L, PRSS55, PSMD3, SLC16A1, SLCO6A1, SMIM5, UBE2J1
